Paper: PMC4838151
Gene lists read by software from the paper's tables and supplementary files (Rummagene). Names were converted to human gene symbols, whatever the organism studied; row order is not kept.

Column: mmr-13-05-3895.nxml--Primer
Caption: P0, according to the ΔCt method (26). The primers used in RT-qPCR are shown **Table I**  Sequence of primers used in reverse transcription-quantitative polymerase chain reactionRPLP0PPARG1PPARG2FABP4SCDPLINANGPTL4SREBP1cFASN
Genes (7): PPARG, FASN, RPLP0, SCD, ANGPTL4, FABP4, PLIN1
